Gene lists read by software from the paper's tables and supplementary files (Rummagene). Names were converted to human gene symbols, whatever the organism studied; row order is not kept.

Genes (126): MERTK, MYO7B, IQGAP2, SDC3, MAPK4, ANGPT2, NUGGC, PDE1B, C21orf58, TANC2, EEF1A2, WSB2, NDC80, SEPTIN10, PFKFB2, LDOC1, GRK5, ADCY9, ZNF667, BNIPL, KLHL14, RYR1, VSIG10L, SELENOM, UBTD1, LYST, ACSL1, SMIM10, TIGD3, HIVEP3, KANK2, MAP3K21, COXFA4L2, KLF3, OSBPL5, CR1, LIMCH1, ITGAM, CITED4, MYLK, ACOXL, GPR34, PRDM4, PIEZO1, ARMH1, PCNX2, ITGAX, MAP3K6, FHL3, WHRN, TP53I11, PAK1, TRIM16, THRB, IL18R1, CDKN2C, DIRAS1, ENPP2, ARMCX1, MTCL1, SLC37A3, PITPNC1, KIF1B, FAXDC2, ARHGEF10, UCHL1, F12, ZBTB16, ITGA5, PXK, CHST10, PCSK1N, ST6GALNAC3, ITPRIP, LAMA5, SSBP2, GNB4, LRRC32, TRIQK, SYNGR3, NXPH4, C5AR1, AP3B1, POU5F1, ENPP3, FOXC1, CCDC6, MGLL, PRKCA, TTYH3, FHIT, DGKH, FGL2, MRO, KSR2, SIGLEC6, NREP, MYO5C, UTS2, GLRA3, TRPM4, GPC2, DCBLD1, MYOM2, AIM2, VGLL4, WDR91, RAB32, CARD6, ADAM29, PIP5K1B, BCL2A1, EPHX2, COBLL1, ENPP5, TUBB6, ZNF793, ERF, TTC39B, ACP6, MSI2, RGS7, SOWAHC, TBXAS1, SLC30A4, CMTM7
Column: BNEO_NEO-2026-001226-mmc5.xlsx-Table_S4A-Table_S4A_Differentially_expressed_genes_identified_in_the_comparison_between_stereotyped_subsets_1_and_2

Genes (149): TANC2, KCTD3, CAMP, GLRA3, SDK2, MYO15B, AHCY, MYH15, REPS2, KCP, PAK1, GMNN, ADAM29, SFTPB, DIP2C, ZNF471, SIPA1L1, NMB, YBX3, DCBLD1, MSI2, SLC22A23, H2BC21, TMEM65, MYO3A, URGCP, MOK, CEP128, PSD3, SLAMF1, AGPAT4, ZNF667, SLC37A3, EGR3, MAPK4, H1-2, TP73, RHPN1, MYLK, MEF2C, CCDC24, RNF41, PVR, GRK5, IQSEC1, LDOC1, PTPRN2, CASP3, SERPINF1, EPHA4, CAPG, MRPS17, ACP6, FARP1, KCNQ1, SERPINF2, CPPED1, ANXA2, ZNF816, EGLN3, JHY, NUDT1, SNRNP25, SOWAHC, AFMID, WSB2, DBNDD1, MID1IP1, PCSK1N, RHPN2, GALNT2, APH1B, SYS1, ANGPT2, CGAS, FA2H, SH2D4A, SNED1, NAALADL1, OSBPL5, C1orf162, SLC22A17, GPR34, MTCL1, FCRL2, HOXB2, ASIP, KSR2, ZAP70, MT1X, TBXAS1, ARMCX1, TMEM154, CRIP3, MRO, EPS8L2, NRIP1, ZBTB16, HTRA3, FYN, KANK2, TRAF3IP2, VAMP5, TRPM4, COBLL1, SAMD7, HCK, GNG8, NUDT12, TESC, ACOXL, ENG, TMEM176A, SPRY2, S100A4, SELENOM, IFT57, ITPRIPL1, FKBP11, TRIM16, DMKN, GPC2, VPS26B, EML6, CRTC3, PFKFB2, CECR2, TOP1MT, ADAMDEC1, ENPP5, ZCCHC14, ARMH1, CD38, DUSP19, MPP7, PRELP, NUGGC, SESN3, TGFBR3, TRIB2, ITPRIPL2, PRKCA, H2AC4, TCF7, TFEC, COL6A3, MZB1, SEPTIN10, TRIQK
Column: BNEO_NEO-2026-001226-mmc5.xlsx-Table_S4B-Table_S4B_Differentially_expressed_genes_identified_in_the_comparison_between_stereotyped_subsets_1_and_4

Genes (168): HTRA3, CFP, UPP1, STK32B, EGR3, PSD3, SYNJ2, TRIM7, CLDN23, AGPAT4, TAMALIN, RASD1, QTMAN, SHISA8, RGS7, BTBD19, FNDC11, SNED1, AHCY, SLC35D2, LIMS1, PRRG3, ZFAND6, ECI1, ITGAM, BCL2A1, RIDA, SYTL3, TSPO, SDK2, PXK, FGL2, TIGD3, CLIP4, PDE6B, WHRN, SERPINF2, TNFRSF13B, EHD3, FA2H, RHPN1, SRC, SLC4A8, UTS2, NREP, TRAPPC6A, SERPINF1, TCF7, DEPP1, PTPRS, CIC, PHLPP2, CD38, MYO3A, MID1IP1, EPHX2, RPP25, WASF1, COXFA4L2, IGF2R, PCNX2, RHPN2, FYN, IL17RB, PHLPP1, JCHAIN, CECR2, LRRC32, EIF4EBP3, KLF12, SIPA1L1, CCDC167, DGKG, PRELP, SLC30A4, SORL1, TMEM65, MED26, YES1, PVR, CRTC3, THRB, ADI1, TRAK2, TRIB2, SCAMP5, UBTD1, SLC4A7, CD59, GPX1, POU5F1, EVA1C, GABRB2, ITPRIPL2, GADD45A, ANXA6, MSRB2, VAMP5, GFI1, DRC4, CTSH, PDE8A, MED22, ACY1, ADAP2, LARGE2, NR4A1, MPP7, ITGAX, MYO15B, CNR1, LIMCH1, GSTZ1, CRYM, AP3B1, CR1, MSRB1, ADK, MYH15, ACSBG1, ZAP70, SAMD7, GSTP1, MYO5C, TMEM176A, EGLN3, NXPH4, CCDC24, GTSF1L, GPM6A, CAPG, SYNGR3, UBE2L6, TMEM123, TGFBR3, PDGFA, TNFRSF9, MOB3B, NRIP1, PITPNC1, MAN2A2, ZNF813, CDKN2C, NAALADL1, REPS2, KLF3, ADAM22, PTRHD1, BMPR1A, PIP5K1B, MAP3K20, PIK3R5, SLC22A17, MZB1, KLF7, MAP3K21, CPPED1, COL6A3, SCPEP1, HIVEP3, SKI, MAN1A1, FAM241B, TOX2, SFMBT2, GEM, TCL1A, C1orf162
Column: BNEO_NEO-2026-001226-mmc5.xlsx-Table_S4C-Table_S4C_Differentially_expressed_genes_identified_in_the_comparison_between_stereotyped_subsets_2_and_4

Paper: PMC13635511
